Paper: PMC12391393 (part 1 of 2)
Source: Rummagene, which extracts columns of genes from supplementary tables. Genes are given as human symbols even where the study used another organism, and not in the table's order.

Column: 41467_2025_63315_MOESM4_ESM.xlsx-Supplementary_Data_2-Supplementary_Data_2_Hypoxia_and_Ribosome_biogenesis_related_signatures_for_spatial_transcriptomics_analysis
Genes (95): ADORA2B, AK4, ALDOA, ANGPTL4, ANKRD37, ANKRD9, ANLN, B4GALT2, BCAR1, BMS1, BNIP3, CA12, CA9, CDC50B, CDCA4, CLMB, CNIH4, COL4A5, CORO1C, COXFA4L2, CXCL8, DPM2, EEF1AKMT4, EIF2S1, GAPDH, GEMIN2, GMFB, GPN3, GSS, HAUS2, HES2, HILPDA, HOMER1, IGF2BP2, KCTD11, KRT17, LDHA, LDLR, METTL22, MIF, MNAT1, MRGBP, MRPL14, MRPS17, MTX1, NDRG1, NME1, NTMT1, NUDT15, P4HA1, PAWR, PDZD11, PEDS1, PFKFB4, PGAM1, PGF, PGK1, PLAU, PLEKHG3, PPARD, PPP4R1, PSMA7, PSMB7, PSMD2, PTGFRN, PVR, PYGL, RAN, RHOC, RNF24, RNPS1, RUVBL2, S100A10, S100A3, SLC16A1, SLC2A1, SLC6A8, SLCO1B3, SLIRP, SNX24, TANC2, TEAD4, TFAP2C, TIMM23, TMTC3, TNS4, TPBG, TPD52L2, TPI1, TRMT5, TUBB4B, VAPB, VEGFA, VEZT, XPO5

Column: 41467_2025_63315_MOESM4_ESM.xlsx-Supplementary_Data_2-Unnamed_1
Genes (50): ABCB1, ANKRD44, ARHGAP15, ARHGAP45, ARHGEF6, ARL6IP5, ATM, ATP8A1, BCL2, CCL19, CD28, CD48, CD79A, CELF2, CHPT1, DOCK2, ENPP2, EVI2A, EVI2B, FBLN5, FLI1, FRZB, GIMAP1, GIMAP7, GYPC, HLA-DOB, ICAM2, IKZF1, IL16, INPP5D, IRAG2, IRF8, ISCU, ITM2A, KLHDC1, LMO2, NCKAP1L, PARM1, PBXIP1, PTPRC, RESF1, RGS5, RIPOR2, RUBCNL, SLC25A20, SYNE1, SYNPO2, SYNRG, TLR7, ZSCAN18

Column: 41467_2025_63315_MOESM4_ESM.xlsx-Supplementary_Data_2-Unnamed_2
Genes (50): ACOT7, ADM, ALDOA, ANKRD37, ANLN, BNIP3, CA9, CDKN3, CHCHD2, CORO1C, CTSV, DDIT4, ENO1, ESRP1, GAPDH, GPI, HILPDA, HK2, KIF20A, KIF4A, LDHA, LRRC42, MAD2L2, MAP7D1, MCTS1, MIF, MRGBP, MRPL13, MRPL15, MRPS17, NDRG1, P4HA1, PFKP, PGAM1, PGK1, PNP, PSMA7, PSRC1, SEC61G, SHCBP1, SLC16A1, SLC25A32, SLC2A1, TPI1, TUBA1B, TUBA1C, TUBB6, UTP11, VEGFA, YKT6

Column: 41467_2025_63315_MOESM4_ESM.xlsx-Supplementary_Data_2-Unnamed_3
Genes (220): ATF4, BAZ2A, CAVIN1, CBX3, CCNH, CDK7, CHD3, CHD4, DDX11, DHX33, EHMT2, EIF2AK3, ERBB2, ERCC2, ERCC3, ERCC6, FAU, FLNA, GATAD2A, GATAD2B, GTF2H1, GTF2H2, GTF2H2C, GTF2H3, GTF2H4, GTF2H5, H2AB1, H2AC14, H2AC18, H2AC20, H2AC4, H2AC6, H2AC7, H2AC8, H2AJ, H2AX, H2AZ1, H2AZ2, H2BC1, H2BC11, H2BC12, H2BC12L, H2BC13, H2BC14, H2BC15, H2BC17, H2BC21, H2BC26, H2BC3, H2BC5, H2BC9, H3-3A, H3-3B, H3C1, H3C11, H3C12, H3C14, H3C2, H3C3, H3C4, H3C6, H3C7, H3C8, H4C1, H4C11, H4C12, H4C13, H4C14, H4C15, H4C16, H4C3, H4C4, H4C5, H4C6, H4C8, H4C9, HDAC1, HDAC2, HEATR1, IPPK, KAT2A, KAT2B, MACROH2A1, MACROH2A2, MAF1, MAPK3, MBD2, MBD3, MNAT1, MRPL13, MTA1, MTA2, MTA3, MTOR, NOL11, NOLC1, NOP53, NUCLEOLIN, PHF8, PIH1D1, POLR1A, POLR1B, POLR1C, POLR1D, POLR1E, POLR1F, POLR1G, POLR1H, POLR2E, POLR2F, POLR2H, POLR2K, POLR2L, POU4F1, PWP1, RASL11A, RBBP4, RBBP7, RPL10, RPL10A, RPL10L, RPL11, RPL12, RPL13, RPL13A, RPL14, RPL15, RPL17, RPL18, RPL18A, RPL19, RPL21, RPL22, RPL22L1, RPL23, RPL23A, RPL24, RPL26, RPL26L1, RPL27, RPL27A, RPL28, RPL29, RPL3, RPL30, RPL31, RPL32, RPL34, RPL35, RPL35A, RPL36, RPL36A, RPL36AL, RPL37, RPL37A, RPL38, RPL39, RPL3L, RPL4, RPL41, RPL5, RPL6, RPL7, RPL7A, RPL8, RPL9, RPLP0, RPLP1, RPLP2, RPS10, RPS11, RPS12, RPS13, RPS15, RPS15A, RPS16, RPS17, RPS18, RPS19, RPS2, RPS20, RPS21, RPS23, RPS24, RPS25, RPS26, RPS27, RPS27A, RPS27L, RPS28, RPS29, RPS3, RPS3A, RPS4X, RPS4Y1, RPS5, RPS6, RPS7, RPS8, RPS9, RPSA, RRN3, RSL24D1, SIRT7, SMARCA4, SMARCB1, TAF1, TAF1A, TAF1B, TAF1C, TAF1D, TBP, TCOF1, TTF1, UBA52, UBTF, UTP15, WDR43, WDR75, ZMPSTE24

Column: 41467_2025_63315_MOESM4_ESM.xlsx-Supplementary_Data_2-Unnamed_4; 41467_2025_63315_MOESM6_ESM.xlsx-Supplementary_Data_4-Unnamed_11
Genes (297): AATF, ABCE1, ABT1, BMS1, BOP1, BRIX1, BUD23, BYSL, C1D, C1QBP, CHD7, CUL4A, CUL4B, DCAF13, DDX10, DDX17, DDX18, DDX21, DDX27, DDX28, DDX31, DDX3X, DDX47, DDX49, DDX51, DDX52, DDX54, DDX56, DHX29, DHX30, DHX37, DIMT1, DIS3, DKC1, DROSHA, EBNA1BP2, EFL1, EIF2A, EIF4A3, EIF6, EMG1, ERAL1, ERCC2, ERI1, ERI2, ERI3, ESF1, EXOSC1, EXOSC10, EXOSC2, EXOSC3, EXOSC4, EXOSC5, EXOSC6, EXOSC7, EXOSC8, EXOSC9, FASTKD2, FBL, FBLL1, FCF1, FDXACB1, FRG1, FTSJ3, GAR1, GEMIN4, GLUL, GNL2, GNL3L, GPATCH4, GTF2H5, GTF3A, GTPBP10, GTPBP4, HEATR1, HEATR3, HELB, HELQ, IMP3, IMP4, ISG20, ISG20L2, KAT2B, KRI1, KRR1, LAS1L, LOC102724159, LSG1, LSM6, LTO1, LTV1, LYAR, MAK16, MALSU1, MDN1, METTL15, METTL16, METTL17, METTL18, METTL25B, METTL5, MPHOSPH10, MPHOSPH6, MPV17L2, MRM1, MRM2, MRM3, MRPL1, MRPL20, MRPL22, MRPL36, MRPS11, MRPS2, MRPS7, MRTO4, MTERF3, MTERF4, MTG2, MTREX, MYBBP1A, NAF1, NAT10, NGDN, NGRN, NHP2, NIFK, NIP7, NLE1, NMD3, NOB1, NOC2L, NOC4L, NOL10, NOL11, NOL6, NOL8, NOL9, NOLC1, NOM1, NOP10, NOP14, NOP16, NOP2, NOP53, NOP56, NOP58, NOP9, NPM1, NPM3, NSA2, NSUN3, NSUN4, NSUN5, NUDT16, NUP88, NVL, PA2G4, PAK1IP1, PDCD11, PES1, PIH1D1, PIH1D2, PIN4, PINX1, POP4, POP5, POP7, PPAN, PRKDC, PTEN, PWP1, PWP2, RAN, RBFA, RBIS, RCL1, REXO4, RIOK1, RIOK2, RIOK3, RIOX2, RNASEL, RPF1, RPF2, RPL10, RPL10A, RPL10L, RPL11, RPL14, RPL23A, RPL24, RPL26, RPL26L1, RPL27, RPL3, RPL35, RPL35A, RPL38, RPL3L, RPL5, RPL6, RPL7, RPL7A, RPL7L1, RPLP0, RPP25, RPP30, RPP38, RPP40, RPS14, RPS15, RPS16, RPS17, RPS19, RPS21, RPS24, RPS25, RPS27, RPS27L, RPS28, RPS5, RPS6, RPS7, RPS8, RPSA, RPUSD1, RPUSD2, RPUSD3, RPUSD4, RRN3, RRP1, RRP12, RRP15, RRP1B, RRP36, RRP7A, RRP8, RRP9, RRS1, RSL1D1, RSL24D1, SART1, SBDS, SDAD1, SHQ1, SIRT7, SLX9, SNU13, SRFBP1, SURF6, SUV39H1, TBL3, TENT4B, TFB1M, TFB2M, TRAF7, TRMT112, TRMT61B, TSC1, TSR1, TSR2, TSR3, URB1, URB2, USP36, UTP11, UTP14A, UTP14C, UTP15, UTP18, UTP20, UTP23, UTP25, UTP3, UTP4, UTP6, VCX, WBP11, WDR12, WDR18, WDR3, WDR36, WDR43, WDR46, WDR55, WDR74, WDR75, XPO1, XRCC5, XRN2, YBEY, YTHDF2, ZCCHC4, ZNF622, ZNF658, ZNHIT3, ZNHIT6

Column: 41467_2025_63315_MOESM5_ESM.xlsx-Supplementary_Data_3-Supplementary_Data_3_Hypoxia_gene_sets_Buffa_Winter
Genes (51): ACOT7, ADM, AK4, ALDOA, ANKRD37, ANLN, BNIP3, CA9, CDKN3, CHCHD2, CORO1C, CTSV, DDIT4, ENO1, ESRP1, GAPDH, GPI, HILPDA, HK2, KIF20A, KIF4A, LDHA, LRRC42, MAD2L2, MAP7D1, MCTS1, MIF, MRGBP, MRPL13, MRPL15, MRPS17, NDRG1, P4HA1, PFKP, PGAM1, PGK1, PNP, PSMA7, PSRC1, SEC61G, SHCBP1, SLC16A1, SLC25A32, SLC2A1, TPI1, TUBA1B, TUBA1C, TUBB6, UTP11, VEGFA, YKT6

Column: 41467_2025_63315_MOESM5_ESM.xlsx-Supplementary_Data_3-Unnamed_1
Genes (96): ADORA2B, AK4, ALDOA, ANGPTL4, ANKRD37, ANKRD9, ANLN, B4GALT2, BCAR1, BMS1, BNIP3, CA12, CA9, CDC50B, CDCA4, CLMB, CNIH4, COL4A5, CORO1C, COXFA4L2, CXCL8, DPM2, ECE2, EEF1AKMT4, EIF2S1, GAPDH, GEMIN2, GMFB, GPN3, GSS, HAUS2, HES2, HILPDA, HOMER1, IGF2BP2, KCTD11, KRT17, LDHA, LDLR, METTL22, MIF, MNAT1, MRGBP, MRPL14, MRPS17, MTX1, NDRG1, NME1, NTMT1, NUDT15, P4HA1, PAWR, PDZD11, PEDS1, PFKFB4, PGAM1, PGF, PGK1, PLAU, PLEKHG3, PPARD, PPP4R1, PSMA7, PSMB7, PSMD2, PTGFRN, PVR, PYGL, RAN, RHOC, RNF24, RNPS1, RUVBL2, S100A10, S100A3, SLC16A1, SLC2A1, SLC6A8, SLCO1B3, SLIRP, SNX24, TANC2, TEAD4, TFAP2C, TIMM23, TMTC3, TNS4, TPBG, TPD52L2, TPI1, TRMT5, TUBB4B, VAPB, VEGFA, VEZT, XPO5

Column: 41467_2025_63315_MOESM6_ESM.xlsx-Supplementary_Data_4-Supplementary_Data_4_Ribosome_biogenesis_signatures
Genes (34): ACTR6, ATF4, BAZ1B, BNC1, CARM1, DDX11, DDX21, DEK, DHX33, EIF2AK3, ERBB2, ERCC6, HEATR1, IPPK, LYAR, MARS1, MTOR, MYBBP1A, NOL11, NUCLEOLIN, PHF8, PIH1D1, PWP1, RASL11A, SF3B1, SIRT7, SMARCA4, SMARCA5, SMARCB1, UBTF, UBTFL1, UTP15, WDR43, WDR75

Column: 41467_2025_63315_MOESM6_ESM.xlsx-Supplementary_Data_4-Unnamed_1
Genes (110): CAVIN1, CBX3, CCNH, CDK7, CHD3, CHD4, EHMT2, ERCC2, ERCC3, ERCC6, GATAD2A, GATAD2B, GTF2H1, GTF2H2, GTF2H3, GTF2H4, GTF2H5, H2AB1, H2AC14, H2AC18, H2AC19, H2AC20, H2AC4, H2AC6, H2AC7, H2AC8, H2AJ, H2AX, H2AZ2, H2BC1, H2BC10, H2BC11, H2BC12, H2BC12L, H2BC13, H2BC14, H2BC15, H2BC17, H2BC21, H2BC26, H2BC3, H2BC4, H2BC5, H2BC6, H2BC7, H2BC8, H2BC9, H3-3A, H3-3B, H3C1, H3C10, H3C11, H3C12, H3C13, H3C14, H3C15, H3C2, H3C3, H3C4, H3C6, H3C7, H3C8, H4C1, H4C11, H4C12, H4C13, H4C14, H4C15, H4C16, H4C2, H4C3, H4C4, H4C5, H4C6, H4C8, H4C9, HDAC1, HDAC2, KAT2A, KAT2B, MAPK3, MBD2, MBD3, MNAT1, MTA1, MTA2, MTA3, POLR1A, POLR1B, POLR1C, POLR1D, POLR1E, POLR1F, POLR1G, POLR1H, POLR2E, POLR2F, POLR2H, POLR2K, POLR2L, RBBP4, RBBP7, RRN3, TAF1A, TAF1B, TAF1C, TAF1D, TBP, TTF1, UBTF

Column: 41467_2025_63315_MOESM6_ESM.xlsx-Supplementary_Data_4-Unnamed_2
Genes (69): ACTR6, ATF4, BAZ1B, BAZ2A, BEND3, BNC1, CARM1, CAVIN1, CREBBP, DDX11, DDX21, DEDD, DEK, DHX33, EIF2AK3, ERBB2, ERCC2, ERCC6, FLNA, GTF2H1, GTF2H5, HEATR1, IPPK, LYAR, MACROH2A1, MACROH2A2, MAF1, MARS1, MTOR, MYBBP1A, NOL11, NOP53, NUCLEOLIN, PHF8, PIH1D1, POLR1A, POLR1B, POLR1C, POLR1D, POLR1E, POLR1G, POLR1H, POLR2E, POLR2F, POLR2H, POLR2K, POLR2L, PRR7, PWP1, RASL11A, RRN3, SF3B1, SIRT7, SMARCA4, SMARCA5, SMARCB1, SPTY2D1, TAF1, TAF1A, TAF1B, TAF1C, TCOF1, TTF1, UBTF, UBTFL1, UTP15, WDR43, WDR75, ZMPSTE24

Column: 41467_2025_63315_MOESM6_ESM.xlsx-Supplementary_Data_4-Unnamed_3
Genes (31): CAVIN1, CCNH, CDK7, ERCC2, ERCC3, GTF2H1, GTF2H2, GTF2H3, GTF2H4, GTF2H5, MNAT1, POLR1A, POLR1B, POLR1C, POLR1D, POLR1E, POLR1F, POLR1G, POLR1H, POLR2E, POLR2F, POLR2H, POLR2K, POLR2L, TAF1A, TAF1B, TAF1C, TAF1D, TBP, TTF1, UBTF

Column: 41467_2025_63315_MOESM6_ESM.xlsx-Supplementary_Data_4-Unnamed_4
Genes (21): DDX11, DEDD, ERCC2, ERCC6, GTF2H5, IPPK, MACROH2A1, MACROH2A2, MARS1, MTOR, NOL11, NOP53, NUCLEOLIN, PIH1D1, POLR1E, PWP1, SIRT7, SMARCA4, SMARCB1, TAF1B, TCOF1

Column: 41467_2025_63315_MOESM6_ESM.xlsx-Supplementary_Data_4-Unnamed_5
Genes (47): ACTR6, ATF4, BAZ1B, BAZ2A, BEND3, BNC1, CARM1, CREBBP, DDX11, DDX21, DEDD, DEK, DHX33, EIF2AK3, ERBB2, ERCC6, FLNA, HEATR1, IPPK, LYAR, MACROH2A1, MACROH2A2, MAF1, MARS1, MTOR, MYBBP1A, NOL11, NOP53, NUCLEOLIN, PHF8, PIH1D1, POLR2K, POLR2L, PRR7, PWP1, RASL11A, SF3B1, SIRT7, SMARCA4, SMARCA5, SMARCB1, UBTF, UBTFL1, UTP15, WDR43, WDR75, ZMPSTE24

Column: 41467_2025_63315_MOESM6_ESM.xlsx-Supplementary_Data_4-Unnamed_6
Genes (9): BAZ2A, POLR1E, RRN3, SMARCA4, SMARCB1, TAF1B, TAF1C, UBTF, UBTFL1

Column: 41467_2025_63315_MOESM6_ESM.xlsx-Supplementary_Data_4-Unnamed_7
Genes (11): BAZ2A, CAVIN1, POLR1E, RRN3, SMARCA4, SMARCB1, TAF1, TAF1B, TAF1C, UBTF, UBTFL1

Column: 41467_2025_63315_MOESM6_ESM.xlsx-Supplementary_Data_4-Unnamed_8
Genes (10): POLR1A, POLR1B, POLR1C, POLR1D, POLR1H, POLR2E, POLR2F, POLR2H, POLR2K, POLR2L

Column: 41467_2025_63315_MOESM6_ESM.xlsx-Supplementary_Data_4-Unnamed_9
Genes (90): CBX3, CCNH, CDK7, ERCC2, ERCC3, GTF2H1, GTF2H2, GTF2H3, GTF2H4, GTF2H5, H2AB1, H2AC14, H2AC18, H2AC19, H2AC20, H2AC4, H2AC6, H2AC7, H2AC8, H2AJ, H2AX, H2AZ2, H2BC1, H2BC10, H2BC11, H2BC12, H2BC12L, H2BC13, H2BC14, H2BC15, H2BC17, H2BC21, H2BC26, H2BC3, H2BC4, H2BC5, H2BC6, H2BC7, H2BC8, H2BC9, H3-3A, H3-3B, H3C1, H3C10, H3C11, H3C12, H3C13, H3C14, H3C15, H3C2, H3C3, H3C4, H3C6, H3C7, H3C8, H4C1, H4C11, H4C12, H4C13, H4C14, H4C15, H4C16, H4C2, H4C3, H4C4, H4C5, H4C6, H4C8, H4C9, MNAT1, POLR1A, POLR1B, POLR1C, POLR1D, POLR1E, POLR1F, POLR1G, POLR1H, POLR2E, POLR2F, POLR2H, POLR2K, POLR2L, RRN3, TAF1A, TAF1B, TAF1C, TAF1D, TBP, UBTF

Column: 41467_2025_63315_MOESM6_ESM.xlsx-Supplementary_Data_4-Unnamed_10
Genes (47): CCNH, CDK7, CHD3, CHD4, EHMT2, ERCC2, ERCC3, ERCC6, GATAD2A, GATAD2B, GTF2H1, GTF2H2, GTF2H3, GTF2H4, GTF2H5, HDAC1, HDAC2, KAT2A, KAT2B, MBD3, MNAT1, MTA1, MTA2, MTA3, POLR1A, POLR1B, POLR1C, POLR1D, POLR1E, POLR1F, POLR1G, POLR1H, POLR2E, POLR2F, POLR2H, POLR2K, POLR2L, RBBP4, RBBP7, RRN3, TAF1A, TAF1B, TAF1C, TAF1D, TBP, TTF1, UBTF

Column: 41467_2025_63315_MOESM6_ESM.xlsx-Supplementary_Data_4-Unnamed_12
Genes (60): ABT1, BOP1, BRIX1, C1QBP, DDX28, DDX3X, DHX29, DHX30, DHX37, EFL1, EIF2A, EIF6, ERAL1, FASTKD2, LOC102724159, MDN1, MPV17L2, MRPL20, MRPL22, MRPS11, MRPS2, MRPS7, MRTO4, MTERF3, MTERF4, NGRN, NIP7, NLE1, NOP2, NOP53, NPM1, PPAN, PRKDC, PWP2, RPF2, RPL10, RPL10L, RPL11, RPL23A, RPL24, RPL3, RPL38, RPL3L, RPL5, RPL6, RPLP0, RPS14, RPS15, RPS19, RPS27, RPS27L, RPS28, RPS5, RPSA, RRP7A, RRS1, SBDS, TRAF7, VCX, XRCC5

Column: 41467_2025_63315_MOESM6_ESM.xlsx-Supplementary_Data_4-Unnamed_13
Genes (99): APOD, B3GALT4, DHX29, EIF2A, EIF2AK4, FXR2, HBA1, HBA2, ISG15, MRPL1, MRPS11, RPL10, RPL10A, RPL10L, RPL11, RPL12, RPL13, RPL13A, RPL14, RPL15, RPL17, RPL18, RPL18A, RPL19, RPL21, RPL22, RPL23, RPL23A, RPL24, RPL26, RPL26L1, RPL27, RPL27A, RPL28, RPL29, RPL3, RPL30, RPL31, RPL32, RPL34, RPL35, RPL35A, RPL36, RPL36A, RPL36AL, RPL37, RPL37A, RPL38, RPL39, RPL39L, RPL3L, RPL4, RPL41, RPL5, RPL6, RPL7, RPL7A, RPL7L1, RPL8, RPL9, RPLP0, RPLP1, RPLP2, RPS10, RPS11, RPS12, RPS13, RPS14, RPS15, RPS15A, RPS16, RPS17, RPS18, RPS19, RPS2, RPS20, RPS21, RPS23, RPS24, RPS25, RPS26, RPS27, RPS27A, RPS27L, RPS28, RPS29, RPS3, RPS3A, RPS4X, RPS4Y1, RPS4Y2, RPS5, RPS6, RPS7, RPS8, RPS9, RPSA, UBA52, ZCCHC17

Column: 41467_2025_63315_MOESM6_ESM.xlsx-Supplementary_Data_4-Unnamed_14
Genes (31): BTF3, DHX9, EIF3H, ELAVL4, LARP1, LARP4B, NR0B1, NUFIP2, PNPT1, RPL10A, RPL11, RPL18, RPL18A, RPL19, RPL24, RPL30, RPL31, RPL32, RPL36, RPL36A, RPL38, RPL39, RPL41, RPL6, RPL7A, RPL8, RPS21, RPS23, RPS26, RPS28, RPS29

Column: 41467_2025_63315_MOESM6_ESM.xlsx-Supplementary_Data_4-Unnamed_15
Genes (81): DAP3, MPV17L2, MRPL10, MRPL11, MRPL12, MRPL13, MRPL14, MRPL15, MRPL16, MRPL17, MRPL18, MRPL19, MRPL2, MRPL20, MRPL21, MRPL22, MRPL23, MRPL24, MRPL27, MRPL28, MRPL3, MRPL30, MRPL32, MRPL33, MRPL34, MRPL35, MRPL36, MRPL37, MRPL38, MRPL39, MRPL4, MRPL40, MRPL41, MRPL42, MRPL43, MRPL44, MRPL45, MRPL46, MRPL47, MRPL48, MRPL49, MRPL50, MRPL51, MRPL52, MRPL53, MRPL54, MRPL55, MRPL57, MRPL58, MRPL9, MRPS10, MRPS11, MRPS12, MRPS14, MRPS15, MRPS16, MRPS17, MRPS18A, MRPS18B, MRPS18C, MRPS2, MRPS21, MRPS22, MRPS24, MRPS26, MRPS27, MRPS28, MRPS30, MRPS33, MRPS34, MRPS35, MRPS5, MRPS6, MRPS7, MRPS9, MTERF4, MTG1, MTG2, NDUFA7, NSUN3, NSUN4

Column: 41467_2025_63315_MOESM6_ESM.xlsx-Supplementary_Data_4-Unnamed_16
Genes (77): BMS1, BOP1, BYSL, DCAF13, EBNA1BP2, EIF6, EMG1, FBL, FBLL1, FBXW9, FCF1, FTSJ3, HEATR1, IMP3, IMP4, KRI1, KRR1, LAS1L, LOC102724159, LTV1, MAK16, MDN1, MPHOSPH10, MRTO4, NGDN, NIP7, NOB1, NOC2L, NOC4L, NOL10, NOL6, NOP14, NOP56, NOP58, NOP9, NSA2, PDCD11, PES1, PPAN, PRKDC, PWP2, RIOK1, RIOK2, RIOK3, RPF1, RPS7, RRP1, RRP15, RRP1B, RRP36, RRP7A, RRP9, RRS1, RSL1D1, SLX9, SNU13, SRFBP1, TBL3, TSR1, UTP11, UTP14A, UTP14C, UTP18, UTP20, UTP23, UTP25, UTP3, UTP4, UTP6, WDR12, WDR3, WDR36, WDR37, WDR46, WDR74, XRCC5, ZNF622

Column: 41467_2025_63315_MOESM6_ESM.xlsx-Supplementary_Data_4-Unnamed_17
Genes (205): APEX1, APOD, B3GALT4, BTF3, CANX, DAP3, DHX29, DHX9, DNAJC21, EIF2A, EIF2AK2, EIF2AK4, EIF3H, ELAVL4, FXR2, GCN1, HBA1, HBA2, HSPA14, ISG15, KGD4, LARP1, LARP4B, MPV17L2, MRPL1, MRPL10, MRPL11, MRPL12, MRPL13, MRPL14, MRPL15, MRPL16, MRPL17, MRPL18, MRPL19, MRPL2, MRPL20, MRPL21, MRPL22, MRPL23, MRPL24, MRPL27, MRPL28, MRPL3, MRPL30, MRPL32, MRPL33, MRPL34, MRPL35, MRPL36, MRPL37, MRPL38, MRPL39, MRPL4, MRPL40, MRPL41, MRPL42, MRPL43, MRPL44, MRPL45, MRPL46, MRPL47, MRPL48, MRPL49, MRPL50, MRPL51, MRPL52, MRPL53, MRPL54, MRPL55, MRPL57, MRPL58, MRPL9, MRPS10, MRPS11, MRPS12, MRPS14, MRPS15, MRPS16, MRPS17, MRPS18A, MRPS18B, MRPS18C, MRPS2, MRPS21, MRPS22, MRPS24, MRPS26, MRPS27, MRPS28, MRPS30, MRPS33, MRPS34, MRPS35, MRPS5, MRPS6, MRPS7, MRPS9, MT3, MTERF4, MTG1, MTG2, NCK1, NDUFA7, NR0B1, NSUN3, NSUN4, NUFIP2, PNPT1, RACK1, RPL10, RPL10A, RPL10L, RPL11, RPL12, RPL13, RPL13A, RPL14, RPL15, RPL17, RPL18, RPL18A, RPL19, RPL21, RPL22, RPL22L1, RPL23, RPL23A, RPL24, RPL26, RPL26L1, RPL27, RPL27A, RPL28, RPL29, RPL3, RPL30, RPL31, RPL32, RPL34, RPL35, RPL35A, RPL36, RPL36A, RPL36AL, RPL37, RPL37A, RPL38, RPL39, RPL39L, RPL3L, RPL4, RPL41, RPL5, RPL6, RPL7, RPL7A, RPL7L1, RPL8, RPL9, RPLP0, RPLP1, RPLP2, RPS10, RPS11, RPS12, RPS13, RPS14, RPS15, RPS15A, RPS16, RPS17, RPS18, RPS19, RPS2, RPS20, RPS21, RPS23, RPS24, RPS25, RPS26, RPS27, RPS27A, RPS27L, RPS28, RPS29, RPS3, RPS3A, RPS4X, RPS4Y1, RPS4Y2, RPS5, RPS6, RPS6KL1, RPS7, RPS8, RPS9, RPSA, RRBP1, RSL24D1, SERP1, SF1, SRP68, UBA52, ZCCHC17
